Paper: PMC9574492 (part 6 of 7)
Gene lists read by software from the paper's tables and supplementary files (Rummagene). Names were converted to human gene symbols, whatever the organism studied; row order is not kept.

Column: CTM2-12-e1084-s002.xlsx-Sheet1-Unnamed_403
Caption: obtained using a Keyence BZ‐X700 microscope (Keyence, Osaka, Japan). For antibody information, see Table **S1**  Supporting Information  Click here for additional data file
Genes (7): CD99, IFFO2, KIAA1958, KIF12, OSBPL2, PNPT1, UBA52

Column: CTM2-12-e1084-s002.xlsx-Sheet1-Unnamed_404
Caption: obtained using a Keyence BZ‐X700 microscope (Keyence, Osaka, Japan). For antibody information, see Table **S1**  Supporting Information  Click here for additional data file
Genes (6): ADH5, IFRD2, OPHN1, REEP1, SCUBE2, SHB

Column: CTM2-12-e1084-s002.xlsx-Sheet1-Unnamed_405
Caption: obtained using a Keyence BZ‐X700 microscope (Keyence, Osaka, Japan). For antibody information, see Table **S1**  Supporting Information  Click here for additional data file
Genes (7): EIF3E, IFT57, LMNTD1, OCLN, PEBP4, PNKD, RTBDN

Column: CTM2-12-e1084-s002.xlsx-Sheet1-Unnamed_406
Caption: obtained using a Keyence BZ‐X700 microscope (Keyence, Osaka, Japan). For antibody information, see Table **S1**  Supporting Information  Click here for additional data file
Genes (7): ABCA4, CENPV, IGF1R, NUPR1, RAP1B, SLC19A1, UQCR11

Column: CTM2-12-e1084-s002.xlsx-Sheet1-Unnamed_407
Caption: obtained using a Keyence BZ‐X700 microscope (Keyence, Osaka, Japan). For antibody information, see Table **S1**  Supporting Information  Click here for additional data file
Genes (7): DYNC2I2, EIF2AK4, IGF2, MCOLN3, NT5C, SYTL4, TPT1

Column: CTM2-12-e1084-s002.xlsx-Sheet1-Unnamed_408
Caption: obtained using a Keyence BZ‐X700 microscope (Keyence, Osaka, Japan). For antibody information, see Table **S1**  Supporting Information  Click here for additional data file
Genes (7): ALDH7A1, IGSF9B, KRTAP3-2, LDHA, MCM6, NSRP1, PIP5K1C

Column: CTM2-12-e1084-s002.xlsx-Sheet1-Unnamed_409
Caption: obtained using a Keyence BZ‐X700 microscope (Keyence, Osaka, Japan). For antibody information, see Table **S1**  Supporting Information  Click here for additional data file
Genes (7): ANAPC11, DOCK10, EDN1, IKZF1, NSF, RAB10, RRM2

Column: CTM2-12-e1084-s002.xlsx-Sheet1-Unnamed_410
Caption: obtained using a Keyence BZ‐X700 microscope (Keyence, Osaka, Japan). For antibody information, see Table **S1**  Supporting Information  Click here for additional data file
Genes (6): CD200, CLTB, CUL5, IL17RB, NSD1, PPM1H

Column: CTM2-12-e1084-s002.xlsx-Sheet1-Unnamed_411
Caption: obtained using a Keyence BZ‐X700 microscope (Keyence, Osaka, Japan). For antibody information, see Table **S1**  Supporting Information  Click here for additional data file
Genes (7): IL17RD, KIF17, LMNB2, NFE2L2, NR2F6, OLFM1, SSB

Column: CTM2-12-e1084-s002.xlsx-Sheet1-Unnamed_412
Caption: obtained using a Keyence BZ‐X700 microscope (Keyence, Osaka, Japan). For antibody information, see Table **S1**  Supporting Information  Click here for additional data file
Genes (7): CALD1, CAMTA1, IL20RA, NKX2-2, NR2F2, SCUBE3, WDR4

Column: CTM2-12-e1084-s002.xlsx-Sheet1-Unnamed_413
Caption: obtained using a Keyence BZ‐X700 microscope (Keyence, Osaka, Japan). For antibody information, see Table **S1**  Supporting Information  Click here for additional data file
Genes (7): ARL6IP4, CLDN4, IL2RB, ITSN2, KIF14, MOXD1, NPEPPS

Column: CTM2-12-e1084-s002.xlsx-Sheet1-Unnamed_414
Caption: obtained using a Keyence BZ‐X700 microscope (Keyence, Osaka, Japan). For antibody information, see Table **S1**  Supporting Information  Click here for additional data file
Genes (6): ABCC6, BAZ1A, CERT1, INS-IGF2, NPAS2, PID1

Column: CTM2-12-e1084-s002.xlsx-Sheet1-Unnamed_415
Caption: obtained using a Keyence BZ‐X700 microscope (Keyence, Osaka, Japan). For antibody information, see Table **S1**  Supporting Information  Click here for additional data file
Genes (7): CNN1, FFAR4, FKBP15, INSIG1, KCTD3, NOXO1, PA2G4

Column: CTM2-12-e1084-s002.xlsx-Sheet1-Unnamed_416
Caption: obtained using a Keyence BZ‐X700 microscope (Keyence, Osaka, Japan). For antibody information, see Table **S1**  Supporting Information  Click here for additional data file
Genes (6): ASAH1, IRF2BPL, NEDD4L, NOTCH2, OBSCN, TLE5

Column: CTM2-12-e1084-s002.xlsx-Sheet1-Unnamed_417
Caption: obtained using a Keyence BZ‐X700 microscope (Keyence, Osaka, Japan). For antibody information, see Table **S1**  Supporting Information  Click here for additional data file
Genes (7): ITGAM, KRTAP5-10, NDE1, NOTCH1, SUN1, TGFB3, TMBIM4

Column: CTM2-12-e1084-s002.xlsx-Sheet1-Unnamed_418
Caption: obtained using a Keyence BZ‐X700 microscope (Keyence, Osaka, Japan). For antibody information, see Table **S1**  Supporting Information  Click here for additional data file
Genes (7): ACADSB, DDX11, F11R, ITGB2, NOL7, TLL1, TM9SF2

Column: CTM2-12-e1084-s002.xlsx-Sheet1-Unnamed_419
Caption: obtained using a Keyence BZ‐X700 microscope (Keyence, Osaka, Japan). For antibody information, see Table **S1**  Supporting Information  Click here for additional data file
Genes (7): CDC42EP5, ITPR1, MYBBP1A, NLRP10, PBX1, PRSS3, ZWINT

Column: CTM2-12-e1084-s002.xlsx-Sheet1-Unnamed_420
Caption: obtained using a Keyence BZ‐X700 microscope (Keyence, Osaka, Japan). For antibody information, see Table **S1**  Supporting Information  Click here for additional data file
Genes (7): FOSB, JAK3, LTAP1, NIBAN2, PALD1, PODXL, TOP2A

Column: CTM2-12-e1084-s002.xlsx-Sheet1-Unnamed_421
Caption: obtained using a Keyence BZ‐X700 microscope (Keyence, Osaka, Japan). For antibody information, see Table **S1**  Supporting Information  Click here for additional data file
Genes (5): FNBP1L, GPRIN1, KCNN2, NFKB1, STX1A

Column: CTM2-12-e1084-s002.xlsx-Sheet1-Unnamed_422
Caption: obtained using a Keyence BZ‐X700 microscope (Keyence, Osaka, Japan). For antibody information, see Table **S1**  Supporting Information  Click here for additional data file
Genes (5): KCTD3, KIF18B, NEK7, PHYHIP, ZNF638

Column: CTM2-12-e1084-s002.xlsx-Sheet1-Unnamed_423
Caption: obtained using a Keyence BZ‐X700 microscope (Keyence, Osaka, Japan). For antibody information, see Table **S1**  Supporting Information  Click here for additional data file
Genes (6): BLTP2, CHRM4, FBLN1, NAALADL2, NDUFS8, TBCA

Column: CTM2-12-e1084-s002.xlsx-Sheet1-Unnamed_424
Caption: obtained using a Keyence BZ‐X700 microscope (Keyence, Osaka, Japan). For antibody information, see Table **S1**  Supporting Information  Click here for additional data file
Genes (5): BUB1B, IDH2, KIAA0319L, NDUFC2-KCTD14, TRIM2

Column: CTM2-12-e1084-s002.xlsx-Sheet1-Unnamed_425
Caption: obtained using a Keyence BZ‐X700 microscope (Keyence, Osaka, Japan). For antibody information, see Table **S1**  Supporting Information  Click here for additional data file
Genes (5): ACADL, MACF1, NDUFC2, PRR19, PRSS8

Column: CTM2-12-e1084-s002.xlsx-Sheet1-Unnamed_426
Caption: obtained using a Keyence BZ‐X700 microscope (Keyence, Osaka, Japan). For antibody information, see Table **S1**  Supporting Information  Click here for additional data file
Genes (6): MATCAP2, NCOR1, PRELID3A, PRSS22, RIPPLY3, ZC3H13

Column: CTM2-12-e1084-s002.xlsx-Sheet1-Unnamed_427
Caption: obtained using a Keyence BZ‐X700 microscope (Keyence, Osaka, Japan). For antibody information, see Table **S1**  Supporting Information  Click here for additional data file
Genes (6): ARL10, ASF1B, CST3, NBEAL2, TMEM131L, TRPM4

Column: CTM2-12-e1084-s002.xlsx-Sheet1-Unnamed_428
Caption: obtained using a Keyence BZ‐X700 microscope (Keyence, Osaka, Japan). For antibody information, see Table **S1**  Supporting Information  Click here for additional data file
Genes (5): GDA, LGR6, MYORG, NBEAL1, PTMS

Column: CTM2-12-e1084-s002.xlsx-Sheet1-Unnamed_429
Caption: obtained using a Keyence BZ‐X700 microscope (Keyence, Osaka, Japan). For antibody information, see Table **S1**  Supporting Information  Click here for additional data file
Genes (6): BEND4, FRMD8, G3BP2, MRPL12, NBEA, RESF1

Column: CTM2-12-e1084-s002.xlsx-Sheet1-Unnamed_430
Caption: obtained using a Keyence BZ‐X700 microscope (Keyence, Osaka, Japan). For antibody information, see Table **S1**  Supporting Information  Click here for additional data file
Genes (6): ATAD3A, KIAA1614, MCF2L, NAV2, REEP5, SMC6

Column: CTM2-12-e1084-s002.xlsx-Sheet1-Unnamed_431
Caption: obtained using a Keyence BZ‐X700 microscope (Keyence, Osaka, Japan). For antibody information, see Table **S1**  Supporting Information  Click here for additional data file
Genes (6): DAZAP1, HNMT, KIRREL1, NANS, SMARCA5, SOWAHC

Column: CTM2-12-e1084-s002.xlsx-Sheet1-Unnamed_432
Caption: obtained using a Keyence BZ‐X700 microscope (Keyence, Osaka, Japan). For antibody information, see Table **S1**  Supporting Information  Click here for additional data file
Genes (6): KLF12, NAGK, PLA2G2A, PSMD7, RRP12, SH3GL1

Column: CTM2-12-e1084-s002.xlsx-Sheet1-Unnamed_433
Caption: obtained using a Keyence BZ‐X700 microscope (Keyence, Osaka, Japan). For antibody information, see Table **S1**  Supporting Information  Click here for additional data file
Genes (6): FADS1, KLF7, NAE1, RO60, SSBP3, TMEM171

Column: CTM2-12-e1084-s002.xlsx-Sheet1-Unnamed_434
Caption: obtained using a Keyence BZ‐X700 microscope (Keyence, Osaka, Japan). For antibody information, see Table **S1**  Supporting Information  Click here for additional data file
Genes (6): BBC3, KLHL11, MRPL41, NAA10, PPAT, TIGD3

Column: CTM2-12-e1084-s002.xlsx-Sheet1-Unnamed_435
Caption: obtained using a Keyence BZ‐X700 microscope (Keyence, Osaka, Japan). For antibody information, see Table **S1**  Supporting Information  Click here for additional data file
Genes (5): DNAH8, KLK2, LTB4R, MYZAP, NARS1

Column: CTM2-12-e1084-s002.xlsx-Sheet1-Unnamed_436
Caption: obtained using a Keyence BZ‐X700 microscope (Keyence, Osaka, Japan). For antibody information, see Table **S1**  Supporting Information  Click here for additional data file
Genes (6): AGT, BNC2, DYNC1I2, KLK3, MYOF, PPFIA4

Column: CTM2-12-e1084-s002.xlsx-Sheet1-Unnamed_437
Caption: obtained using a Keyence BZ‐X700 microscope (Keyence, Osaka, Japan). For antibody information, see Table **S1**  Supporting Information  Click here for additional data file
Genes (5): KMT2A, MYB, MYO6, NCALD, SAR1B

Column: CTM2-12-e1084-s002.xlsx-Sheet1-Unnamed_438
Caption: obtained using a Keyence BZ‐X700 microscope (Keyence, Osaka, Japan). For antibody information, see Table **S1**  Supporting Information  Click here for additional data file
Genes (6): CD9, KMT2E, MYO1D, RNASEH2A, TSPAN12, ZNF853

Column: CTM2-12-e1084-s002.xlsx-Sheet1-Unnamed_439
Caption: obtained using a Keyence BZ‐X700 microscope (Keyence, Osaka, Japan). For antibody information, see Table **S1**  Supporting Information  Click here for additional data file
Genes (6): FAM171A2, FGFR4, GBP3, KPNA1, MYO18A, SPCS1

Column: CTM2-12-e1084-s002.xlsx-Sheet1-Unnamed_440
Caption: obtained using a Keyence BZ‐X700 microscope (Keyence, Osaka, Japan). For antibody information, see Table **S1**  Supporting Information  Click here for additional data file
Genes (6): KRT80, LPCAT2, MYLIP, TCEAL4, TPX2, TRIB2

Column: CTM2-12-e1084-s002.xlsx-Sheet1-Unnamed_441
Caption: obtained using a Keyence BZ‐X700 microscope (Keyence, Osaka, Japan). For antibody information, see Table **S1**  Supporting Information  Click here for additional data file
Genes (5): GALNT4, KRTCAP3, LYPLA1, MYH14, SLPI

Column: CTM2-12-e1084-s002.xlsx-Sheet1-Unnamed_442
Caption: obtained using a Keyence BZ‐X700 microscope (Keyence, Osaka, Japan). For antibody information, see Table **S1**  Supporting Information  Click here for additional data file
Genes (5): BCAP29, CRTC1, LAIR1, MYADM, RBP4

Column: CTM2-12-e1084-s002.xlsx-Sheet1-Unnamed_443
Caption: obtained using a Keyence BZ‐X700 microscope (Keyence, Osaka, Japan). For antibody information, see Table **S1**  Supporting Information  Click here for additional data file
Genes (6): ANO8, DSG2, LAMA2, MACROD2, MVP, RBM47

Column: CTM2-12-e1084-s002.xlsx-Sheet1-Unnamed_444
Caption: obtained using a Keyence BZ‐X700 microscope (Keyence, Osaka, Japan). For antibody information, see Table **S1**  Supporting Information  Click here for additional data file
Genes (5): CIMIP2C, IDH1, LAMB1, MTSS1, PRAC1

Column: CTM2-12-e1084-s002.xlsx-Sheet1-Unnamed_445
Caption: obtained using a Keyence BZ‐X700 microscope (Keyence, Osaka, Japan). For antibody information, see Table **S1**  Supporting Information  Click here for additional data file
Genes (6): ATF6, CDCA7L, CELSR2, LARP4B, MTMR3, SYTL5

Column: CTM2-12-e1084-s002.xlsx-Sheet1-Unnamed_446
Caption: obtained using a Keyence BZ‐X700 microscope (Keyence, Osaka, Japan). For antibody information, see Table **S1**  Supporting Information  Click here for additional data file
Genes (6): ACOT7, CDCA4, INSIG1, LGALS2, MTCH1, SAA1

Column: CTM2-12-e1084-s002.xlsx-Sheet1-Unnamed_447
Caption: obtained using a Keyence BZ‐X700 microscope (Keyence, Osaka, Japan). For antibody information, see Table **S1**  Supporting Information  Click here for additional data file
Genes (6): FUT1, LIG3, MTAP, NUCKS1, OR51E2, YJU2B

Column: CTM2-12-e1084-s002.xlsx-Sheet1-Unnamed_448
Caption: obtained using a Keyence BZ‐X700 microscope (Keyence, Osaka, Japan). For antibody information, see Table **S1**  Supporting Information  Click here for additional data file
Genes (5): ARHGAP29, GCSAML, LLGL1, MSLN, PRPF6

Column: CTM2-12-e1084-s002.xlsx-Sheet1-Unnamed_449
Caption: obtained using a Keyence BZ‐X700 microscope (Keyence, Osaka, Japan). For antibody information, see Table **S1**  Supporting Information  Click here for additional data file
Genes (6): LNX1, MRPS5, PSAT1, TJP3, UBE2I, ZG16B

Column: CTM2-12-e1084-s002.xlsx-Sheet1-Unnamed_450
Caption: obtained using a Keyence BZ‐X700 microscope (Keyence, Osaka, Japan). For antibody information, see Table **S1**  Supporting Information  Click here for additional data file
Genes (6): AFAP1L2, LRIG1, MRPS35, SLC37A1, SNRNP27, VGF

Column: CTM2-12-e1084-s002.xlsx-Sheet1-Unnamed_451
Caption: obtained using a Keyence BZ‐X700 microscope (Keyence, Osaka, Japan). For antibody information, see Table **S1**  Supporting Information  Click here for additional data file
Genes (6): CEP78, DNAJC22, LRP1, LRRC8C, MRPL52, SEC61G

Column: CTM2-12-e1084-s002.xlsx-Sheet1-Unnamed_452
Caption: obtained using a Keyence BZ‐X700 microscope (Keyence, Osaka, Japan). For antibody information, see Table **S1**  Supporting Information  Click here for additional data file
Genes (6): CAT, KCNH6, LRRC14, MRPL23, MTHFD1L, RPS6KL1

Column: CTM2-12-e1084-s002.xlsx-Sheet1-Unnamed_453
Caption: obtained using a Keyence BZ‐X700 microscope (Keyence, Osaka, Japan). For antibody information, see Table **S1**  Supporting Information  Click here for additional data file
Genes (6): CACNB1, EPHA5, LRRC24, MPZL3, PAK1IP1, USP8

Column: CTM2-12-e1084-s002.xlsx-Sheet1-Unnamed_454
Caption: obtained using a Keyence BZ‐X700 microscope (Keyence, Osaka, Japan). For antibody information, see Table **S1**  Supporting Information  Click here for additional data file
Genes (5): ERICH5, KNL1, LRRD1, MPZL2, SHH

Column: CTM2-12-e1084-s002.xlsx-Sheet1-Unnamed_455
Caption: obtained using a Keyence BZ‐X700 microscope (Keyence, Osaka, Japan). For antibody information, see Table **S1**  Supporting Information  Click here for additional data file
Genes (5): COBLL1, LRRFIP2, MPST, PTGES, SLCO4A1

Column: CTM2-12-e1084-s002.xlsx-Sheet1-Unnamed_456
Caption: obtained using a Keyence BZ‐X700 microscope (Keyence, Osaka, Japan). For antibody information, see Table **S1**  Supporting Information  Click here for additional data file
Genes (6): CDC20, IDI1, LRRK2, MPRIP, SETBP1, TP53INP1

Column: CTM2-12-e1084-s002.xlsx-Sheet1-Unnamed_457
Caption: obtained using a Keyence BZ‐X700 microscope (Keyence, Osaka, Japan). For antibody information, see Table **S1**  Supporting Information  Click here for additional data file
Genes (6): LRRN3, MAGT1, MPPED2, MZB1, SAMD1, TRO

Column: CTM2-12-e1084-s002.xlsx-Sheet1-Unnamed_458
Caption: obtained using a Keyence BZ‐X700 microscope (Keyence, Osaka, Japan). For antibody information, see Table **S1**  Supporting Information  Click here for additional data file
Genes (5): ERGIC2, LUC7L2, MPP7, RNF186, WDR12

Column: CTM2-12-e1084-s002.xlsx-Sheet1-Unnamed_459
Caption: obtained using a Keyence BZ‐X700 microscope (Keyence, Osaka, Japan). For antibody information, see Table **S1**  Supporting Information  Click here for additional data file
Genes (6): AKIRIN2, DHX29, LUM, MORF4L1, SRCIN1, TMEM120B

Column: CTM2-12-e1084-s002.xlsx-Sheet1-Unnamed_460
Caption: obtained using a Keyence BZ‐X700 microscope (Keyence, Osaka, Japan). For antibody information, see Table **S1**  Supporting Information  Click here for additional data file
Genes (6): ALPP, ATXN7L3B, FUT7, LZTS1, MOB1A, ZNF219

Column: CTM2-12-e1084-s002.xlsx-Sheet1-Unnamed_461
Caption: obtained using a Keyence BZ‐X700 microscope (Keyence, Osaka, Japan). For antibody information, see Table **S1**  Supporting Information  Click here for additional data file
Genes (5): MACF1, MMP7, NEURL1, ORMDL2, PALB2

Column: CTM2-12-e1084-s002.xlsx-Sheet1-Unnamed_462
Caption: obtained using a Keyence BZ‐X700 microscope (Keyence, Osaka, Japan). For antibody information, see Table **S1**  Supporting Information  Click here for additional data file
Genes (6): CIT, EREG, MAGIX, MMP15, NDUFC1, RASD2

Column: CTM2-12-e1084-s002.xlsx-Sheet1-Unnamed_463
Caption: obtained using a Keyence BZ‐X700 microscope (Keyence, Osaka, Japan). For antibody information, see Table **S1**  Supporting Information  Click here for additional data file
Genes (6): GFOD1, MAL, MME, NDUFV3, PUM3, SLC29A3

Column: CTM2-12-e1084-s002.xlsx-Sheet1-Unnamed_464
Caption: obtained using a Keyence BZ‐X700 microscope (Keyence, Osaka, Japan). For antibody information, see Table **S1**  Supporting Information  Click here for additional data file
Genes (6): BMP8B, CFAP97, FN1, GRM4, MAN1A1, MLLT6

Column: CTM2-12-e1084-s002.xlsx-Sheet1-Unnamed_465
Caption: obtained using a Keyence BZ‐X700 microscope (Keyence, Osaka, Japan). For antibody information, see Table **S1**  Supporting Information  Click here for additional data file
Genes (5): FAM169A, MANEAL, MLLT3, ORC6, SPCS3

Column: CTM2-12-e1084-s002.xlsx-Sheet1-Unnamed_466
Caption: obtained using a Keyence BZ‐X700 microscope (Keyence, Osaka, Japan). For antibody information, see Table **S1**  Supporting Information  Click here for additional data file
Genes (6): CCBE1, MAOA, MKNK2, NCCRP1, NDUFB1, NPPB

Column: CTM2-12-e1084-s002.xlsx-Sheet1-Unnamed_467
Caption: obtained using a Keyence BZ‐X700 microscope (Keyence, Osaka, Japan). For antibody information, see Table **S1**  Supporting Information  Click here for additional data file
Genes (6): APOE, DAND5, MAP1A, MIF4GD, TRIM22, U2SURP

Column: CTM2-12-e1084-s002.xlsx-Sheet1-Unnamed_468
Caption: obtained using a Keyence BZ‐X700 microscope (Keyence, Osaka, Japan). For antibody information, see Table **S1**  Supporting Information  Click here for additional data file
Genes (6): EIF2AK2, ICA1, IMPDH1, MAP1B, MICU1, PSPN

Column: CTM2-12-e1084-s002.xlsx-Sheet1-Unnamed_469
Caption: obtained using a Keyence BZ‐X700 microscope (Keyence, Osaka, Japan). For antibody information, see Table **S1**  Supporting Information  Click here for additional data file
Genes (5): IQGAP3, MAP3K11, MGST3, TBC1D15, TSPAN13

Column: CTM2-12-e1084-s002.xlsx-Sheet1-Unnamed_470
Caption: obtained using a Keyence BZ‐X700 microscope (Keyence, Osaka, Japan). For antibody information, see Table **S1**  Supporting Information  Click here for additional data file
Genes (6): CLDN16, MAP4K1, MGAT4A, SIX2, UQCC3, ZNF69

Column: CTM2-12-e1084-s002.xlsx-Sheet1-Unnamed_471
Caption: obtained using a Keyence BZ‐X700 microscope (Keyence, Osaka, Japan). For antibody information, see Table **S1**  Supporting Information  Click here for additional data file
Genes (6): APBA2, FAM120A, MAP4K4, MGAT3, NAT10, ODAD3

Column: CTM2-12-e1084-s002.xlsx-Sheet1-Unnamed_472
Caption: obtained using a Keyence BZ‐X700 microscope (Keyence, Osaka, Japan). For antibody information, see Table **S1**  Supporting Information  Click here for additional data file
Genes (6): DCLRE1B, MAPKAPK5, NOLC1, PHPT1, SLC61A1, TCIM

Column: CTM2-12-e1084-s002.xlsx-Sheet1-Unnamed_474
Caption: obtained using a Keyence BZ‐X700 microscope (Keyence, Osaka, Japan). For antibody information, see Table **S1**  Supporting Information  Click here for additional data file
Genes (5): CCDC47, DISP2, MASP2, MFAP3L, SLC7A5

Column: CTM2-12-e1084-s002.xlsx-Sheet1-Unnamed_475
Caption: obtained using a Keyence BZ‐X700 microscope (Keyence, Osaka, Japan). For antibody information, see Table **S1**  Supporting Information  Click here for additional data file
Genes (6): ENO2, FARP1, MAST3, METRNL, PSG1, SELENOP

Column: CTM2-12-e1084-s002.xlsx-Sheet1-Unnamed_476
Caption: obtained using a Keyence BZ‐X700 microscope (Keyence, Osaka, Japan). For antibody information, see Table **S1**  Supporting Information  Click here for additional data file
Genes (6): COXFA4L2, DSC3, IL1R1, MATN2, MEIS2, TMED2

Column: CTM2-12-e1084-s002.xlsx-Sheet1-Unnamed_477
Caption: obtained using a Keyence BZ‐X700 microscope (Keyence, Osaka, Japan). For antibody information, see Table **S1**  Supporting Information  Click here for additional data file
Genes (6): ITGAM, MAVS, MEIS1, SPARCL1, SRPRA, UBE2T

Column: CTM2-12-e1084-s002.xlsx-Sheet1-Unnamed_478
Caption: obtained using a Keyence BZ‐X700 microscope (Keyence, Osaka, Japan). For antibody information, see Table **S1**  Supporting Information  Click here for additional data file
Genes (6): ATOH8, CENPI, DRAP1, MAX, MED9, NDUFA5

Column: CTM2-12-e1084-s002.xlsx-Sheet1-Unnamed_479
Caption: obtained using a Keyence BZ‐X700 microscope (Keyence, Osaka, Japan). For antibody information, see Table **S1**  Supporting Information  Click here for additional data file
Genes (6): CALU, CSF3R, MBD5, MED22, PANK4, SOX15

Column: CTM2-12-e1084-s002.xlsx-Sheet1-Unnamed_480
Caption: obtained using a Keyence BZ‐X700 microscope (Keyence, Osaka, Japan). For antibody information, see Table **S1**  Supporting Information  Click here for additional data file
Genes (5): MBLAC1, ME1, PCMTD1, PLK4, TIAM1

Column: CTM2-12-e1084-s002.xlsx-Sheet1-Unnamed_481
Caption: obtained using a Keyence BZ‐X700 microscope (Keyence, Osaka, Japan). For antibody information, see Table **S1**  Supporting Information  Click here for additional data file
Genes (6): LRRFIP1, MBNL1, MDM4, NOC3L, POMT2, ZSCAN2

Column: CTM2-12-e1084-s002.xlsx-Sheet1-Unnamed_482
Caption: obtained using a Keyence BZ‐X700 microscope (Keyence, Osaka, Japan). For antibody information, see Table **S1**  Supporting Information  Click here for additional data file
Genes (6): MDFIC, MDN1, PJA2, RAB37, SYT4, TNS4

Column: CTM2-12-e1084-s002.xlsx-Sheet1-Unnamed_483
Caption: obtained using a Keyence BZ‐X700 microscope (Keyence, Osaka, Japan). For antibody information, see Table **S1**  Supporting Information  Click here for additional data file
Genes (6): C9orf78, CDHR2, MCC, MEAF6, RNF128, SOX4

Column: CTM2-12-e1084-s002.xlsx-Sheet1-Unnamed_484
Caption: obtained using a Keyence BZ‐X700 microscope (Keyence, Osaka, Japan). For antibody information, see Table **S1**  Supporting Information  Click here for additional data file
Genes (6): FAAH2, MBP, MEGF8, NEURL1, OSBPL3, RALBP1

Column: CTM2-12-e1084-s002.xlsx-Sheet1-Unnamed_485
Caption: obtained using a Keyence BZ‐X700 microscope (Keyence, Osaka, Japan). For antibody information, see Table **S1**  Supporting Information  Click here for additional data file
Genes (6): CFL1, CLTC, KCNJ11, MBOAT1, MEOX1, MRTO4

Column: CTM2-12-e1084-s002.xlsx-Sheet1-Unnamed_486
Caption: obtained using a Keyence BZ‐X700 microscope (Keyence, Osaka, Japan). For antibody information, see Table **S1**  Supporting Information  Click here for additional data file
Genes (6): CAPNS2, CCL22, DTL, EEF1AKMT3, EIF3A, MBNL2

Column: CTM2-12-e1084-s002.xlsx-Sheet1-Unnamed_487
Caption: obtained using a Keyence BZ‐X700 microscope (Keyence, Osaka, Japan). For antibody information, see Table **S1**  Supporting Information  Click here for additional data file
Genes (5): HRAS, MBD2, MFAP4, NOP10, RALGAPA2

Column: CTM2-12-e1084-s002.xlsx-Sheet1-Unnamed_488
Caption: obtained using a Keyence BZ‐X700 microscope (Keyence, Osaka, Japan). For antibody information, see Table **S1**  Supporting Information  Click here for additional data file
Genes (6): EEA1, KIF18A, MAU2, MFNG, PEG3, TRANK1

Column: CTM2-12-e1084-s002.xlsx-Sheet1-Unnamed_489
Caption: obtained using a Keyence BZ‐X700 microscope (Keyence, Osaka, Japan). For antibody information, see Table **S1**  Supporting Information  Click here for additional data file
Genes (6): DSG3, KRT81, MARVELD3, PRPH, RPS26, SLC33A2

Column: CTM2-12-e1084-s002.xlsx-Sheet1-Unnamed_490
Caption: obtained using a Keyence BZ‐X700 microscope (Keyence, Osaka, Japan). For antibody information, see Table **S1**  Supporting Information  Click here for additional data file
Genes (6): LPL, MARVELD2, MGA, PRRT3, UCK2, ZNF106

Column: CTM2-12-e1084-s002.xlsx-Sheet1-Unnamed_491
Caption: obtained using a Keyence BZ‐X700 microscope (Keyence, Osaka, Japan). For antibody information, see Table **S1**  Supporting Information  Click here for additional data file
Genes (6): BAALC, GTF2H5, MAP1B, MAPK9, MICALL1, USP31

Column: CTM2-12-e1084-s002.xlsx-Sheet1-Unnamed_492
Caption: obtained using a Keyence BZ‐X700 microscope (Keyence, Osaka, Japan). For antibody information, see Table **S1**  Supporting Information  Click here for additional data file
Genes (6): GOLGA7B, MAPK3, MIEN1, RFC1, RRP1B, ZNF396

Column: CTM2-12-e1084-s002.xlsx-Sheet1-Unnamed_493
Caption: obtained using a Keyence BZ‐X700 microscope (Keyence, Osaka, Japan). For antibody information, see Table **S1**  Supporting Information  Click here for additional data file
Genes (6): ADAMTSL5, CDYL2, MAPK12, MIS12, NCAPD2, RAB4A

Column: CTM2-12-e1084-s002.xlsx-Sheet1-Unnamed_494
Caption: obtained using a Keyence BZ‐X700 microscope (Keyence, Osaka, Japan). For antibody information, see Table **S1**  Supporting Information  Click here for additional data file
Genes (6): EEIG1, MAP3K1, MLPH, MMP10, SLC46A3, VDAC1

Column: CTM2-12-e1084-s002.xlsx-Sheet1-Unnamed_495
Caption: obtained using a Keyence BZ‐X700 microscope (Keyence, Osaka, Japan). For antibody information, see Table **S1**  Supporting Information  Click here for additional data file
Genes (5): GOLM1, KISS1R, MAN1B1, MLXIP, TMEM179B

Column: CTM2-12-e1084-s002.xlsx-Sheet1-Unnamed_496
Caption: obtained using a Keyence BZ‐X700 microscope (Keyence, Osaka, Japan). For antibody information, see Table **S1**  Supporting Information  Click here for additional data file
Genes (6): CLMP, CRACR2B, HEXB, MAL, MLXIPL, PTK6

Column: CTM2-12-e1084-s002.xlsx-Sheet1-Unnamed_497
Caption: obtained using a Keyence BZ‐X700 microscope (Keyence, Osaka, Japan). For antibody information, see Table **S1**  Supporting Information  Click here for additional data file
Genes (6): HDLBP, IL17RB, MAGI3, MLYCD, P2RX6, RRP15

Column: CTM2-12-e1084-s002.xlsx-Sheet1-Unnamed_498
Caption: obtained using a Keyence BZ‐X700 microscope (Keyence, Osaka, Japan). For antibody information, see Table **S1**  Supporting Information  Click here for additional data file
Genes (6): CNPY2, CRYBA2, DHODH, HLA-DRA, MAGI1, MME

Column: CTM2-12-e1084-s002.xlsx-Sheet1-Unnamed_499
Caption: obtained using a Keyence BZ‐X700 microscope (Keyence, Osaka, Japan). For antibody information, see Table **S1**  Supporting Information  Click here for additional data file
Genes (5): HS3ST6, IFNAR1, LYPD2, MOGS, ZNF552

Column: CTM2-12-e1084-s002.xlsx-Sheet1-Unnamed_500
Caption: obtained using a Keyence BZ‐X700 microscope (Keyence, Osaka, Japan). For antibody information, see Table **S1**  Supporting Information  Click here for additional data file
Genes (6): CENPM, FXN, LY6E, MPC2, SLC25A18, TCEA1

Column: CTM2-12-e1084-s002.xlsx-Sheet1-Unnamed_501
Caption: obtained using a Keyence BZ‐X700 microscope (Keyence, Osaka, Japan). For antibody information, see Table **S1**  Supporting Information  Click here for additional data file
Genes (6): CCDC73, CEP350, FANCC, LSR, MPDU1, SPRY2
